Paper: PMC8005427
Gene lists read by software from the paper's tables and supplementary files (Rummagene). Names were converted to human gene symbols, whatever the organism studied; row order is not kept.

Column: v1.xml-Table_3-Gene_name
Genes (18): UMOD COL18A1 IGFBP4 CLEC3B PLAU NPPB SERPINA3 APCS SPP1 ANGPT2 CCL17 CCL22 AMBP MET EGFR TNC KLK5 IL22

Column: v1.xml-Table_4-Gene_name
Genes (14): OLR1 MUC1 TNFSF13B IL16 IL2RA CXCL10 MPO TNFSF13 COL18A1 CCL2 IL1B SERPINA1 CXCL9 HP
